Paper: PMC10265985 (part 4 of 28)
Gene lists read by software from the paper's tables and supplementary files (Rummagene). Names were converted to human gene symbols, whatever the organism studied; row order is not kept.

Column: pnas.2300052120.sd13.xlsx-Neu_NRGN-GeneId
Caption: Dataset S13 (XLSX)  Click here for additional data file
Genes (1221): DENND11, CNST, SPATA2, PPP1R12A, PIP5K1C, SSX2IP, CELF2, SRRM2, SH3PXD2A, PRKCZ, WDR82, KBTBD2, SMARCA2, NKAIN2, DMTN, XRCC6, CAMK1D, DOP1A, GTF3C4, RAPGEF2, VGF, TCF25, PCSK1N, UBL3, TUBB3, RGMA, STAU1, PDE1B, YPEL3, DSTYK, ARMC1, CAMK4, SDCBP, GTPBP10, TXNL4A, RAB1B, ST8SIA3, EEF1A2, VMA22, FAR1, SYNGAP1, ZNF385B, FAM81A, ARHGEF3, MSL1, NPTXR, PSD3, SYT4, DLG4, BRINP1, COLGALT2, SYT11, RAB5IF, REEP2, SKIL, CCSER2, LRP1, CLCN7, CORO2B, NLGN1, RPL18A, ACTR10, CLIP4, BUB3, ATP6AP1, ANXA11, GABRG2, RNF6, GET1, CASKIN1, WASF1, VMA21, HECA, ZNF155, PLK2, ACOT7, GLS, ENC1, PPM1K, UQCRH, VPS41, NUAK1, TRIM2, RALGAPB, PFN2, HECW2, CTXN1, ASAP1, UBE2I, KCNJ4, CCND2, PPID, RPL35A, MCRIP1, SPCS3, PDK3, RPL3, ERCC6L2, CTNND2, SLC2A13, PABPN1, MBP, GRIA3, PIP4K2B, CPD, CDK5R1, PLP1, GABRA4, RPL26, NDRG4, ATXN7L3, TMED10, FRMD4A, RAB3C, OPN3, SAMD12, CDK9, TMEM248, AP1B1, CAMK1G, NAP1L5, PRDX2, TUBB4B, USO1, PPP2R2B, TMEM8B, SHISA4, DNM1L, MAN1A2, DNAJC7, MDH1, ABHD2, STARD7, UBQLN1, PRELID1, MAPK9, TENM2, EZH1, HMGCS1, EDF1, LDHA, CENPX, RPS2, CDK17, KLF9, DDX17, TBCB, FHIP2A, DDB1, ITCH, ELAVL4, GPHN, PRRC2B, WWP1, CSTB, PARM1, NSG2, NECAP1, DCP2, NCALD, ATP6V0A1, RAB4A, TRIM23, MYPOP, RPL7A, ADAM11, NDUFS1, SLC1A1, NENF, EEIG1, ADO, HNRNPA0, ARPP19, NDRG3, CD164, NUCLEOLIN, CACNA1E, PLD3, SH3GL2, MAPK10, PPIA, HPRT1, ANKRD52, PRKAR2A, ZNF148, FAM168B, CDIP1, ACYP2, RAB11FIP4, LDB2, PTMS, RHOQ, FAM241B, C6orf136, SLC2A3, HTR2A, NDFIP2, SHISA5, AJM1, FAM177A1, PRKACB, SPRN, MMD, ATP6V1B2, RNF150, NDUFA5, SESN3, GIT1, PPP2R2D, FKBP8, INKA2, EEIG2, OPCML, DGKE, MTAP, ASPNAT, CCT8, HMGCR, TMEM132A, ORC4, COX6C, CENPB, CLOCK, TMEM229B, SPCS1, TULP4, REEP1, KCNV1, NAP1L1, CTBP1, FRRS1L, KCND2, GRK3, NFIX, SNRPD1, PTPRN2, ARHGAP32, FMNL2, DMXL1, EIF4E, FTO, ATP6V0B, EIF1, HAPLN4, LMO4, FAXC, TIMP2, TOLLIP, C19orf12, LASP1NB, CMIP, TSPYL4, SLC23A2, SMIM13, DPP10, USP47, TPM4, AQR, TMEM170B, CHD6, C6orf62, BTBD1, CEBPZOS, CDK14, RUNDC1, RPL35, ABR, CAMK2N1, GNG2, CDH8, MAPK8IP3, EPDR1, USP33, PGM2L1, DYNLL2, PRKCB, APLP1, CACNG3, CLSTN2, PCDH9, SCG2, RPL18, SEL1L, SOS1, SCG5, KRR1, LRRC4C, DLG2, RASGRF1, C3orf38, CAMK2A, TMEM167A, KIFAP3, AKT3, SIPA1L1, LRP12, MTMR6, CHGB, RPS21, MGST3, OSBPL8, NXPE3, GRIA1, WTAP, MAPT, ETV1, TPD52L2, DPY19L1, SELENOK, C5orf24, CKAP5, NKIRAS1, RBFOX3, EEF1A1, C1QL3, SYNGR1, CAMLG, ZBTB44, CSNK1G3, UBE2K, PCGF5, HEXIM1, ELAVL2, SMIM10L2A, KIAA0408, RERE, SPOCK1, PRPS1, NCS1, PTPRF, MAGEF1, FASN, CACNA1A, RNF141, CD47, ERC1, BLOC1S6, KTN1, CLTA, CAPZB, TARDBP, BRSK2, RPS27A, MAP2K4, TIAM1, JCAD, ZCCHC17, CHML, FYTTD1, ANK2, UBE2V1, HOPX, COX7B, DDX18, CDKN1B, COPS9, KAT7, CAB39, VDAC2, DNAJC16, ST6GALNAC5, ANKRD11, ZRANB1, BHLHE40, FOXJ3, STAC2, GPC1, TCEAL7, KCMF1, PURG, PPP1CC, NR3C1, AKAP11, LAGE3, MAGI2, KIAA1549L, YWHAZ, AP1S1, EPB41L4B, GFOD1, YPEL5, ADSS2, NAPG, HSPA4L, RB1CC1, NEUROD6, CELF1, NFIA, TMED8, STOX2, ARGLU1, SLC7A14, KCNB1, PFDN2, PFKM, EGR3, DAZAP2, SARAF, CDKL2, KCTD2, TNRC6A, ATF2, EPB41L1, MIGA1, SLC1A2, SLC24A2, FBXL20, USP7, HDAC9, L1CAM, FBXO34, CNTNAP2, OLA1, ATP5MF, SUGP2, CBX1, MFSD6, GPX4, LNX1, WAPL, CACNB4, SCN8A, RBM3, KIAA0319L, SLC22A23, DNAJB14, TAF7, PGAP4, TMTC1, BCL2L1, ZNF770, FEM1C, POLR2B, TP53BP1, ACTR2, CLU, USP15, ARHGEF9, PDP1, HNRNPA2B1, CALY, TESPA1, TAOK3, B4GALT6, ATP5MG, PAK3, PSMD7, NUDT3, EFR3A, RABAC1, CELSR2, NRIP1, USP22, SPECC1, UBXN6, RPL11, MBD5, CHP1, ZDHHC7, FAIM2, LRRTM4, AP2B1, ERBB4, PLEKHA2, AMFR, CNTNAP1, WDR7, CPNE4, PJA2, VAMP1, GNB5, KRTCAP2, PDE4D, CADM2, SHOC2, NELL2, HSPB1, HYCC2, LEMD3, CST3, FOXP1, RPL39, GNB1, DPF1, SPOCK2, PRKCE, RPS11, LARP1, SYT13, H1-0, FAM91A1, DMD, AASDHPPT, SLC25A4, TADA2A, SATB1, NAV3, DDHD2, PDIA3, PTPA, COX4I1, NAP1L2, H3-3B, CELF4, RPLP2, DST, PINK1, GRM5, EFNB3, ITM2C, INF2, SYT5, EPB41L2, ENTPD4, PTK2B, FTH1, HSP90B1, MIER1, SELENOM, MGAT4C, ST13, CNOT7, NUCKS1, EIF5A2, ATP5IF1, DLAT, PCSK1, SNX12, KCNJ3, GOLGA7B, CAMK2N2, PANK3, NMNAT2, NDUFB7, NFKBIZ, SPTSSB, RPS18, PIN1, ADGRL1, R3HDM1, TUBB2A, TMX4, STXBP5, UBE2D3, PRXL2A, UPF1, LANCL2, DGKH, PAK5, TSPAN7, TGOLN2, TNPO2, LASP1, FEM1B, CPLX2, CPEB2, GSK3A, LRFN5, FARP1, CSRNP3, FAM8A1, PPP3R1, TPRG1L, UNC5A, NCEH1, NBEA, MIB1, DNER, TCEAL3, STEAP2, AMER2, MT3, RNF145, DGKB, USP5, KLHL24, CYB5B, CCPG1, PACSIN1, YIPF5, PGBD5, YWHAG, SLC25A51, ARID4B, VSTM2A, OCRL, NGEF, LNPEP, ZNF483, C14orf132, PPP2R5D, PLEKHM3, RABGAP1L, C18orf32, SLC1A3, SLC27A4, CCDC47, GOLGA3, ATXN10, MACF1, ARL5A, EXOC8, ACIN1, CAMSAP2, ATOSB, DCUN1D5, SRPK2, NF1, SRSF11, RAC1, ARPC1A, PAQR9, DISP2, ABI2, RNF157, PEBP1, UCHL1, GRM3, ADCY1, SLC39A10, MEGF9, LYRM9, SCAMP5, TNKS2, GDA, TTBK2, UBE2QL1, HSPA5, APBB1, SNX10, ZHX1, KIFBP, LMBRD2, RAB27B, RPL19, RPSA, MARK2, TPT1, TSC22D3, GOLGB1, STARD4, TENT4B, DBNDD2, DYRK2, HECTD4, KCNA1, TANC2, TNIK, ARHGAP35, ATP5MK, RPL29, NEBL, PNMA8C, SPRING1, ZDHHC21, SYT16, TNKS, CCDC6, DIRAS1, ESYT2, ETS2, SYNJ1, SCRT1, SLBP, GAPDH, RPS4X, NEGR1, SERINC3, ANKRD28, PCMTD2, ADAM22, NPDC1, RAB6B, UBE2V2, TJP1, PNMA8B, SLC25A46, ARL1, USP11, FBXO41, OPA1, AGBL4, KCTD16, IPCEF1, BMPR2, MTPN, DNAJC6, DICER1, SENP6, MAST4, BRWD1, RPS23, ACSL6, PUM1, RPS7, KCNIP4, PDXP, EIF3K, RPL24, NCOR1, NECAB1, RNASEH1, PPM1A, ADCY2, TSC22D2, CABP1, IRGQ, ROBO2, RPL32, SCAMP1, TMEM132B, ZNF292, GPATCH2L, GNAZ, DDX5, UQCRQ, RPL37, HINT3, SLC4A3, RASD2, CHMP1A, APOE, BAP1, ATP5MJ, HSPA13, ACVR1B, SPTLC2, KIF1B, DPYSL3, KBTBD11, FAM162A, FRY, DSTN, INPP5F, RABEP1, DCTN5, MRPL19, PPA1, HLTF, NSMF, PTCHD1, KCNAB2, RORB, RPL6, DNAJC18, DYNC1I2, ATP5F1B, DBT, RMND5A, ARL3, LONRF2, TOMM20, DHCR24, ATE1, CRYAB, YIPF4, SLC25A36, FRMPD4, CREG2, ATP9A, SRP14, HSPA8, KLC1, U2SURP, DCLK1, RRAGA, ENPP4, ASH1L, BSG, FEZ2, MRPL42, NFASC, IGIP, SRGAP3, IDI1, CSMD1, TBC1D30, B3GALNT1, INSYN1, GSKIP, GMFB, NAA30, RPS15A, ASPH, TBC1D24, TMEM184B, VAT1L, ATCAY, NTRK3, EIF1AX, MPC2, TMEM18, CEP126, FKBP1A, TFE3, WDFY3, KDM5C, PEDS1, DYNC1LI2, ATG9A, KIF5A, EIF4E3, GLRX5, ARHGAP5, SCAI, LMTK1, TBL1XR1, IGSF21, PDGFA, ARHGDIG, UBB, RNPS1, PTGDS, RTL6, PNMA6A, STXBP5L, MAP4K2, KPNA5, HSPA1A, ENO1, SNAP25, FAM199X, TOMM34, CYFIP2, PEG3, RELCH, RGS7, FBXW2, ZC3H13, KNDC1, UBE2M, PRR7, RPS25, GNAS, LYNX1, ST3GAL5, TAOK1, EIF4H, HIGD1A, CACNG8, VCP, TPPP, OSTM1, FOXRED2, NTRK2, RPS13, XIAP, ZDHHC20, PTBP3, CRYM, CSE1L, SLC39A3, TTPAL, AAK1, ZBTB4, NUFIP2, ACTN1, TCEAL8, SSH2, SON, RGS4, APOD, GRSF1, AHSA1, CDKN2D, ATP6V1A, ZNF84, PRKAR1A, MBNL2, SVOP, ETV5, GOLPH3, RUFY3, PIGX, UBE2W, ZER1, SKP1, APPBP2, MTMR9, PPP3CA, SELENOI, RPS8, TMEM59, RAB6A, KCNJ9, PSMC6, RGL1, SPIRE1, PREPL, ANKRD40, FAM169A, ANK3, TTC5, PBX1, ZFR, NOLC1, PNISR, CHMP5, NUP58, MAP2K2, SNRK, ATL1, SLC12A5, UBC, ATP1A3, MTPAP, DDN, RC3H2, VPS36, VXN, TMEM33, SLC60A1, RAD23B, CCDC106, NTM, KCNA2, MSANTD4, MAT2A, RAB22A, GRK2, CKB, NECTIN1, SRM, KAZN, SGTB, PGAP1, HOOK1, CMTM4, RNF11, MAP3K2, TRIM33, EDEM1, RBX1, TTLL7, PFDN4, NUCB1, LRP1B, EVL, HTT, PHF24, SERINC1, EGR1, SEZ6L2, CRKL, EDEM3, AFTPH, SRP72, ZNF638, SCN4B, DDAH1, GNAQ, LRRC8B, UBE2N, RXRB, RANGAP1, KCNS1, FAM174A, SYN2, BRD2, AMD1, CIRBP, LSM11, FTL, ATN1, USP14, XRCC5, NDUFA13, AUTS2, GMPS, GPRASP1, HLF, PRKDC, MOSMO, GLO1, IFNGR2, GABRB1, BSDC1, PIK3R1, LDHB, ARHGEF12, C11orf87, AGAP2, OXCT1, SVIP, B3GAT1, USP31, ZMAT3, WDR26, SPARCL1, NLK, AP2M1, SH3BGRL3, SOCS5, PURA, ITM2B, RANBP9, TPI1, CLVS2, CHCHD2, DOCK3, IGSF8, ARL10, GAS7, LGALSL, AKAP9, DUSP6, JAZF1, ZBTB18, MAPK1, CSDE1, LRPPRC, GRIK2, FRYL, TUBA1A, RHOBTB2, SCOC, SMIM14, JPH4, CTNNA2, UBA52, RPS29, PTDSS1, MXD1, DDX24, FAM217B, PNMA2, DYNLL1, PTPN11, NRSN2, HNRNPK, CHGA, NUP50, TLE5, PAK1, BOD1L1, DHX36, FBXO11, AP5M1, RPLP1, CCSAP, MAPRE3, PGGT1B, ADGRB3, RLIM, SLC38A2, FAM171A1, NEUROD2, CELF3, KRAS, PDS5B, RPL8, CAMTA1, NAPB, KLHL23, STX12, MBNL1, PLEKHA5, CLCN4, IGF1R, SELENOH, HSPA9, NRG3, TTL, CAMTA2, SYNPR, KATNAL1, RPL15, ATP6V1F, GSK3B, ARIH1, CNDP2, TACC1, GPX3, TCEAL1, RIMKLA, RPS12, RAP2A, SPTBN2, LPCAT4, TRAPPC6B, SCN3B, CDC37, MINDY2, ATP8A2, MED1, OGFRL1, RPRD1A, TMOD2, PCP4, DCUN1D1, PRNP, CHIC1, KCNN1, DNAJA3, CBLN2, PHYHIP, BACC1, HDGFL3, SEC22B, MAPK3, PRDX1, CAMK2D, UPF2, SYT7, MAPRE2, VPS53, CRK, EXOC4, PRRC2C, SERPINI1, LINGO1, APP, COX7C, RNF44, CCDC136, MRFAP1L1, TAF13, AGO2, TCAF1, DESI1, SLC7A5, DOK6, PRKACA, CRMP1, CDYL2, RPL10, RYR2, KIF3A, UBE2G1, CLPB, RAB30, DUSP3, CD81, SDHC, SMU1, LANCL1, COXFA4, GPR162, PPP1R9A, UBE2J1, RTL8C, TTC33, PUM2, RANBP6, GCLM, RIMS2, MAP3K13, MAP3K7, AHI1, TMEM127, LMO3, NT5DC3, TRIM37, STRBP, DNM3, ESYT1, VCPIP1, JUND, RCAN2, TAPT1, CNRIP1, GNAO1, MAP3K9, RPS27, ARID5B, COX7A2L, KMT2A, PEX5L, UHMK1, HNRNPC, ARHGEF7, TSPYL1, YPEL2, RPL13, RHOA, ARL8B, SSNA1, ACTR1A, RAB3A, MAL2, RPL21, EXOSC6, SSTR2, SACS, OTUB1, ELAVL3, NPTX1, PRDX5, DNM1, PNMA3, RUNDC3B, SH3GLB2, GUK1, ARLN, SLC8A1, SCG3, RALYL, PRMT2, GABRB2, BRK1, PNRC1, CDH18, SRP19, STOML1, PAK2, SC5D, CSNK1E, TOM1L2, BBLN, TIGAR, RPS15, TMEM106B, ACTR6, ZFAND5, VDAC3, CPE, PTPN4, EIF3A, IDS, B4GALT5, SLC6A17

Column: pnas.2300052120.sd13.xlsx-Neu_L4_I-GeneId
Caption: Dataset S13 (XLSX)  Click here for additional data file
Genes (207): EID1, TLE5, FGF14, TMEFF2, MTURN, CCND2, SEZ6L2, CAP2, MIB1, OGFRL1, MORF4L1, FKBP4, H2AZ2, CHML, DIRAS2, ATP6V1G2, CNTN3, CHMP3, SEPTIN3, DPYSL2, ZBTB18, INA, SNAP25, RGS4, PDP1, HSPA8, CBX6, APC2, SLC38A1, ARL6IP5, PNMA2, ATXN7L3B, RPS28, TENM2, NGRN, KIF5C, SELENOW, SKP1, EIF1B, NPTX1, SERINC1, CRYAB, PURB, EIF1AX, SCOC, AP2M1, YWHAG, YPEL3, HECW1, MOSMO, SLC38A2, TUBA1B, HNRNPU, ARL6IP1, YWHAH, PLEKHB2, H3-3B, MAP1LC3B, UBE2K, KANSL1, BEX3, ATCAY, ST13, SYT11, FAIM2, EPC2, HSPH1, NDRG4, PRKG1, FEM1B, APP, HNRNPK, MTDH, BEX4, CFL1, HMGB1, PGM2L1, PEBP1, ATRNL1, RNF11, RAB6B, HSPD1, RELCH, FMR1, TAFA2, CCNG2, DNAJB6, HNRNPA3, GABARAP, TOMM20, OAZ1, VSNL1, PEG3, EIF1, EGR1, ATP6V0C, SOD2, PPP3R1, HSP90AA1, AASDHPPT, PNMA8B, LINC02798, CAMK2B, PJA2, ANKRD30BL, MARCKS, EIF4A2, PLCG2, NUDT3, MOB4, SEPTIN7, ZFAND5, PCNP, MT3, SV2A, LHFPL6, DYNLL2, NUCKS1, HSPE1, BEX1, GABARAPL2, IDS, CHORDC1, EEF1A2, ARPP19, CACYBP, DNAJA1, ZBTB7A, EIF4E, FKBP8, SEC62, NAP1L5, KCNIP4, ANKRD12, HSP90AB1, SBNO1, KIF1A, HIPK1, HSPB1, PHYHIP, ATP6V1B2, NFIX, PCSK1N, SLC12A5, ENOX1, CALM3, IMMP2L, PRKAR1A, EXOSC6, JUND, STMN1, RAB22A, HYCC2, YWHAB, BMERB1, TPPP, TENT4B, SATB1, ACTG1, VAMP2, CALM1, WSB2, PFN2, ROBO2, LRRK1, TAFA1, ZNF483, VAPA, USPL1, KLF9, MRTFB, LMO4, PREPL, ATP1A1, GABBR1, CDC50A, NRGN, KCNJ6, THY1, SYT4, CCNI, RIMS3, MRTFA, ADNP2, SYNGR1, HSPA4L, DNAJB1, PURA, FRMD4A, PRNP, BEX2, TSPYL1, TAGLN3, MAP1B, UBA52, IRF2BP2, GABARAPL1, NAP1L3, PTMA, KCNB2, RPL15, ST8SIA3, KIAA0408, MARCHF6, SLITRK4, FAM217B, RAC1

Column: pnas.2300052120.sd13.xlsx-Neu_L4_II-GeneId
Caption: Dataset S13 (XLSX)  Click here for additional data file
Genes (137): PLCXD3, NUDT3, TUBA1B, MARCKS, ZBTB7A, CLOCK, ARL4C, CELF4, PRKAR1A, CBX5, RLIM, MARCHF6, ATP6V1B2, KCNH7, NSF, TSPYL1, SLC24A2, DYNLL2, CALM2, CDK5R1, GDI1, PEBP1, SERINC1, FMR1, SOX5, NPTX1, PIK3R1, TOMM20, SATB1, RGS4, SNCB, VAMP2, ATP6AP1, CCNI, MAP1B, TAFA2, RBFOX1, ARL17B, EPB41L3, CDC50A, NUCKS1, CCK, SYNGR1, PNMA2, PDP1, PREPL, NCDN, PRNP, PNMA8B, EIF1, FAT3, LRRTM4, SYT11, CERT1, PFN2, BTBD8, ST8SIA3, DIRAS1, RCAN2, FAIM2, MOB4, PTMA, TSPYL4, DNAJB6, KCNB2, ZNF483, CHRM3, MAP1A, SNAP25, RIMS3, ATP6V1C1, HSPA4L, SCOC, EXOSC6, WDR82, PCSK1, PJA2, UQCRH, PURB, UBE2V2, PAFAH1B2, FAM217B, KCNA2, SCN1B, KANSL1, CREG2, RNF11, NCAM2, OLFM1, ACTB, SELENOW, CALM1, SEPTIN7, TMOD2, SEC62, LMO4, VGF, LHFPL6, AASDHPPT, RIT2, GALNTL6, IDS, SESN3, REEP5, EIF4A2, SGTB, PHYHIP, ATP6V0C, CAMK2N1, GAS7, CDK18, ATXN7L3B, JUND, STMN1, EID1, ARLN, EIF1AX, MAGI1, BEX3, PEG3, TMEM132D, PRKAG2, YWHAG, CALM3, RELCH, PURA, HSP90AA1, CPNE4, BEX1, NGRN, SEPTIN3, MT3, THSD7A, GRM1, IPCEF1, RAB6B, NRGN

Column: pnas.2300052120.sd13.xlsx-Microglia-GeneId
Caption: Dataset S13 (XLSX)  Click here for additional data file
Genes (1219): SLC12A7, CHST15, FTL, RPL34, ANAPC16, MTSS1, REPS1, EIF1, TDRD3, ARMCX5-GPRASP2, NIBAN1, ADAP2, LAP3, AP1B1, MPZL1, GPATCH2L, IRAG2, HIVEP2, ZNF800, TRIM26, HIVEP3, TBC1D22A, SEPTIN11, ABCC4, METTL21A, QKI, ZFAND2A, CHD9, CDC42SE1, MS4A6A, RPL31, NR3C2, VOPP1, ANK3, EIF3H, GIMAP8, MCM9, PLVAP, UBE2E2, RNF111, ATP13A3, ALOX5, SEC23IP, MKNK1, NKIRAS2, AIG1, UBR2, WDR26, TSHZ1, KATNBL1, PPP2CB, TMCC1, MYO1F, BLNK, YWHAG, SERGEF, TENT2, PDE4D, SMG7, ZMYND8, DNMT3A, ZNF106, XXYLT1, SRSF7, SERPINB9, RASGEF1C, CREB3L2, CEBPG, PIK3R5, MS4A7, ELK3, IDH1, SSH1, PACSIN2, RPL19, KAT6A, TMED8, NUDT9, DENND2B, AP4B1, CYLD, RPS13, WLS, APMAP, CPVL, GPN1, ATXN10, PNPLA6, BMI1, CAPZB, PLCB2, NFKB1, CCNY, SLBP, FRMD4B, ACSL4, PRKN, DGKD, NIPBL, KLHL18, KIF2A, RBMS3, LPAR5, MAP2K6, BACH1, KBTBD12, RBMS1, GPBP1, BCAT1, RPL37, PEA15, HDX, FMNL2, NFAT5, CLYBL, GLIPR1, EPS15, TANK, WIPF1, PALD1, JAK2, BAZ1A, ZFAT, MAP2K1, CNOT2, KATNAL2, UPF2, NSD3, MFSD1, TBXAS1, ATP5F1E, H2AC6, BCAR3, TMC4, PPARD, PIK3R1, RORA, CMKLR1, MTURN, CDH23, RGS12, FBH1, ERMAP, CFAP74, ZFHX3, MIB1, MYO18A, GGNBP2, APPL2, OTULINL, CGAS, NSL1, OGA, DPYSL2, MS4A14, RAD51B, GALNT10, HSPE1, RAB11A, TAF7, SRGAP2, JMJD1C, P3H2, GPR75-ASB3, STK38L, RIN2, KMT2E, PFN1, PGK1, SLA, ATP8B1, GLS, MARCHF3, PRKRIP1, CCDC59, EEF1A1, MOB4, RBM14, RPRD2, CEP63, CARMIL1, SFMBT1, AFF4, G3BP1, LPAR1, TLE5, PARP4, SNX24, CHD6, FCHSD2, VSIR, MTOR, DUSP10, LYPLA1, HNRNPU, RANBP9, AOAH, FAU, DNAJA4, SERF2, RPL17, LARGE1, SPATS2L, TSEN15, IRF2, FIP1L1, RPS24, PM20D2, TARS1, UBE2D3, WDFY2, MAMDC2, DEDD2, ZC3HAV1, LPAR6, MRTFB, LSMEM1, CHST11, MED4, R3HDM2, SLC8A1, KCNMA1, RAP1GAP2, PTAFR, CPED1, PRRG4, MCF2L2, MILR1, FOXP2, ARHGAP5, APBA2, CDKL3, DNTTIP2, KANSL1L, NCKAP5, SPOPL, MGST3, PMVK, ZNF846, CLIC2, HOMER3, SLC25A53, PROX1, DAP, CCT6A, FKBP4, TNFSF14, CCDC194, LRRC23, DOCK2, MYO6, RANBP3, ZNF280D, ARMH3, MRTFA, SGK1, NEK6, PTGDS, DEK, TNFRSF21, NSD1, EFCAB13, PTPRE, TYW1, CHD1L, XPO1, PRAM1, C9orf72, AFF3, DLEU7, NEDD4L, ARHGAP22, BANP, CSF1R, SESN3, OOEP, RSRP1, SCAF4, FOXN3, GIMAP4, KDM2B, CACNB2, RASAL2, MRC2, RECK, RNPC3, SCARB1, RSRC2, RPS29, ACTB, AGPAT4, SLC9A9, DENND6A, LY86, AUH, RGS19, GSTM2, GPHRA, SEM1, PHLPP1, WDFY3, DYSF, CPM, NIN, AKAP7, NECTIN3, NHLRC2, RYBP, RABGEF1, RPL30, CYSLTR1, HSPD1, SMAP2, TTC7A, SQSTM1, PTGES3, TNFRSF1B, CACYBP, PIK3CD, UBC, TACC1, RNF4, IKBKB, EVL, MLKL, ICAM1, NGRN, P2RX4, MEF2C, RASA3, TOR1AIP2, EI24, RSL24D1, HCK, SMG6, MRC1, PGM5, ARHGAP24, ANKUB1, ARHGEF6, GAL3ST4, ENTPD1, SNX3, GALNT2, RPS23, SLC39A11, NFIC, JMJD6, CCNH, SLC12A8, YBX1, ECPAS, SLC39A12, TTC28, FERMT3, TBC1D8, PTPN18, SPRED1, TUBGCP2, TGFA, MCCC1, DYRK1A, IL6R, ANKRD13C, SLC7A8, CARD11, ACTR3C, PWWP3A, DYNLL1, TRAF6, HIBCH, PLOD1, RUVBL2, FEZ2, ARHGAP20, IL18, ST6GAL1, TSC22D2, CPEB4, GMDS, PBRM1, ATP6V0C, RPL29, RAB5C, GPR34, MAT2A, INSYN2B, LILRB4, SUMO2, RNF150, SLC43A2, ADK, STK10, PARVG, SAMTOR, FNBP4, UBAC2, SAMD4A, HLA-DRB5, PTPRJ, TBC1D1, CWF19L2, OXR1, SLTM, CTTNBP2NL, ABR, PLD1, ARHGAP32, STIP1, PFKFB3, LRRK1, SOD2, VASP, SLC5A3, HSPB1, GUCY1A1, ATG7, MORC4, TMEM156, ZNRF2, NAMPT, RAB3IP, CCT8, KIAA1328, GRID2, MAP3K14, PDE4B, KDM7A, SELPLG, LDLRAD4, ILRUN, RPS18, TMEM65, ZZZ3, KDM5A, PPM1L, PRKACB, SORBS1, CCDC7, ASB3, ULK2, RPL18A, PPP4R3A, HMOX1, ARHGAP25, KLHL25, ARRB1, CMTM7, MCTP1, ATP5F1B, SRGAP2B, NPC1, TENT4B, ADGRG1, CTDSPL2, CHSY1, TNFRSF13C, NOP58, WWOX, VMP1, EDEM3, P2RY12, PPP6R2, NCK2, SGMS1, ANKFY1, CCL3, APP, ADGRG6, AGO4, SMURF2, MSI2, ZC3H6, C1orf56, ZNF609, GLUL, EPSTI1, MIF, KHDRBS1, SPTLC3, UBE2B, ARHGAP17, SMIM35, HSPA9, DNAJB6, EDEM1, PAQR8, PPP1R18, SLC7A5, EIF5, TMEM243, NCOR2, MVB12B, JUN, HEBP2, CUL5, PMS1, SIRT6, TLN2, VASH1, DDX21, TUT7, BID, DOP1A, PRKCQ, PKDCC, SEPTIN2, UBQLN1, ZNF438, LONP2, ATXN7L1, IBTK, JAK3, SNX29, EEF1G, HSPA1B, P4HA1, EIF2B3, KCNK13, GGT7, SLC66A2, LPIN2, BIN1, COPA, RPL38, MNDA, ADAM28, SRGAP2C, OAZ1, OSBPL3, FAR2, RPS11, RPL26, OR3A2, CREG1, FGD2, DISP1, TBC1D14, DENND1A, SCFD2, ADAM10, FNIP1, ERBIN, RIN3, MTCL2, PRKD2, TRAF2, MAF, MGAT1, ARHGAP6, SNAP23, DGKE, RPS2, C1orf162, TOGARAM1, GLIS3, PPP1R15A, RPL21, APBB1IP, VPS36, SELENOT, NEDD9, PIAS2, MINDY2, FAM204A, COPG2, ARSG, NUCB1, PLA2G4A, LCP2, SKIL, HAVCR2, JUND, HSP90AB1, TMPRSS9, DSCAM, HGSNAT, DDX3Y, SLC25A12, ARMCX4, KIF26B, HSPH1, PAPOLA, RPS27, MAML2, DEPTOR, MICU3, INPP5D, ENGASE, TUBA1B, S100Z, GNA15, TTC13, TUT4, CALCOCO2, PRKAG2, FNDC3B, ATG5, CRLF3, LRIG1, ITGB5, CA8, TET3, IRF8, RAPGEF6, TRIM22, LYN, ZEB2, RAB14, ITFG1, SRP19, PTCHD4, FCGRT, LCP1, IKZF1, PTGS1, ST13, IFRD1, NOP56, SAT1, HSD17B12, RPLP1, RPS17, LARP4, DNAJB2, ADCY7, PPP2R5C, RPL11, HLA-DMB, KLHL6, KCNIP1, EIF4A1, PCNX2, OSBPL11, SPTLC2, MXD4, TENT5A, CD2AP, BABAM2, ZNF292, KCTD12, NSRP1, PREX1, HMGB1, RESF1, RPL41, PARP8, ETFA, RNF185, BCL6, SLC25A13, PRPF40A, ZBTB21, ZFP14, PTPRG, BRINP2, ARL8B, ARHGEF40, CALM1, CCT3, VPS13C, AHCTF1, GAB2, SPATA6, SEPTIN6, DGLUCY, UPF3A, STAU2, MKNK2, PPID, RPL35, SUGT1, BNC2, GASK1B, LRMDA, AKAP10, MMRN1, IER5, ZNF710, ZNF706, PER3, MRPS6, DIPK1A, EXOC6, MMP24OS, RPL39, PACS2, ZFP36L2, ATP2C1, CTBP2, MAP7, PMEPA1, SLC38A2, RAB27A, GRK2, ZNF780B, ADA2, HBP1, TNRC6B, RAPGEF2, DOCK4, ELOVL5, MBTPS1, MLLT10, WASHC4, DNAJB1, BLOC1S6, HIPK1, CEP192, CUEDC1, FBXW8, EEFSEC, GLCE, SEPTIN7, RPS19, PIP5K1B, EXT1, TMEM176A, MTHFS, CLIP2, KHDRBS3, ITM2B, HSBP1, ANO10, KTN1, SCARB2, FEM1C, SWAP70, NUDT3, HSP90AA1, RHEB, TBC1D9, ARGLU1, HERC1, CD4, SKI, HSPA8, SH2B3, DLG1, APBA1, SLC29A3, BAG3, PYGL, OPRM1, HINT1, TANC1, PPP3CC, SLC3A2, SORL1, SHPRH, ATP5MG, RPL32, SMAD6, INPP4A, MAGT1, GDAP1, ELAVL4, RPL8, ETV6, RPL13, CABLES1, BAZ2A, SCLT1, ST6GALNAC3, DNAJB4, XPA, UTP23, NABP1, KLF3, SDK1, HTRA1, IGSF21, FCGR1A, TBL1XR1, UBE2F, ARHGAP12, SFMBT2, IREB2, PCED1B, FBXL14, SYK, NRIP1, IGF1, DOCK8, ZNG1A, FAM149A, CCDC144A, TPCN1, CCDC81, UBE2D2, DIS3L2, ADRB2, SLC2A5, WAC, USPL1, STIM1, N4BP2L2, MTREX, ITGA9, NAIP, ERICH1, LIMK2, ARID1A, ALPK3, RPL9, TYW3, ZNF708, YTHDC1, KLHL24, CTSC, HS3ST4, SLCO2B1, TASOR2, FAM107B, LMF1, IMMP2L, ANKHD1, NAV2, MORC3, VPS35L, COP1, ZNF83, ZC3H11A, CLSTN1, CAST, INTS6, IRAK3, ANXA4, RPS14, DENND4C, NACA, EXOC2, IGSF6, KCNQ3, RGS10, YARS1, DNAJA1, TMCC3, EIF4G3, BMPR2, RCBTB2, SSH2, MYOF, AHNAK, YY1, LYST, CLEC9A, GSN, RPS20, RCSD1, GCNA, ATP6V1B2, CSNK1E, TMEM230, PLCL2, IFNGR1, CTSZ, STON2, ANKAR, TRIM13, RPL27A, PRPF38B, ZNF33A, RRBP1, BIN2, SP140, CAMK1D, BRWD3, IRAK2, ATP6V0B, C17orf67, P2RY13, SERPINH1, NKRF, CHORDC1, NEK11, PRNP, RPL35A, ETNK1, TNFSF13B, DCAF7, DISC1, NAA16, POU2F2, HSPA4L, PICALM, CX3CR1, RABGAP1L, FRMD4A, NAA50, SELENOW, NLGN4Y, NUFIP2, CHLSN, SPECC1L, PCBP2, DNAJC7, RNF213, GABARAP, GATM, CSGALNACT1, SUCLG2, PPP2CA, DHRSX, TIAM1, LRIF1, NOTCH1, PPP1R10, TOP1, RPL18, SIL1, RALY, RPS3, CSF3R, PNLDC1, TASOR, TCEAL9, USP24, PTMA, RPS5, HIKESHI, MBNL2, LIMS1, PKD2, DHDH, TBC1D4, ATP6V0A1, MTUS1, INTS6L, SPPL3, PRMT2, NEK3, TMEM163, LAT2, MCL1, ATP7A, ANKRD44, RNF13, DOCK3, BHLHE41, GAB3, CCT5, MERTK, ZNF652, ATP8B4, WIPF3, RBAK-RBAKDN, TRPM2, LYVE1, CCNL1, LONRF3, TMEM131L, C12orf75, SCAI, GPCPD1, CNTRL, KLHL28, FGGY, TRAPPC9, EDA, ATP1B3, MIGA1, RPL10, RPS9, RBM26, TIMM23B, PTPRM, RPL37A, DOP1B, ABHD3, OSBPL6, RUBCNL, USP9Y, PIK3C2B, NCKAP1L, SUSD6, PLAT, PILRA, ASTN1, SOX5, SET, WDFY4, RPL27, RPL36, FXR1, UBA52, SPINDOC, ARMH4, PHYKPL, TSPYL2, HDAC9, RPS8, CLDN11, SAMHD1, GNPTAB, TPT1, KCNQ1, TTC17, GNG2, IARS1, SLC49A4, KIAA0319L, WNT5B, FTH1, CASP5, LIPC, FMR1, TMX2, ABI1, RPS15A, PAG1, HAUS2, TMEM178B, MAP4K4, GPHRB, TICAM2, MAST3, CERS6, STK40, TBCD, RELCH, OTULIN, SBNO2, CARD8, ARAP1, CASP4, UBE2W, MICOS10, ZBTB1, GNG7, PHC2, ATP9B, WASF2, ZFAND5, LHFPL2, CAMK2D, ZBTB20, DENND11, FCGR2A, FYB1, MAML3, A2M, MNAT1, HSPA1A, MRPL18, USP53, RPS15, TRAF3, AOPEP, CCT4, HEATR5B, KCNIP4, COMMD10, GNAS, ARID3A, CYFIP1, HECTD2, PHACTR1, MT3, MBOAT7, ITGAX, TMEM176B, TCP1, SLC22A23, MIDEAS, RUNX2, PIP4K2A, CECR2, PCNX1, STX8, SHOC1, SHROOM3, ZSWIM6, MAP3K5, CD83, CSF2RA, COX6A1, MARCHF6, TACC3, HAUS3, UBB, CACNB4, GNB4, ATP6V1C1, GCC2, MYLK3, NUDC, EPN2, RPL13A, TENT4A, RPS6KA5, AHSA1, LGMN, LIMD1, MECP2, TFCP2, ADAM32, LINC02798, EMID1, CLK1, GFM2, RTCB, GRB2, UBASH3B, SUMF1, TAF15, ARSB, RGL1, GRK3, ABHD12, TRA2B, CERT1, GCNT2, DIP2A, PAK1, TRAPPC10, KMT5B, MED12L, TXNIP, RIPK2, KIF20B, FAM177B, TRAF3IP3, EML4, GIPC2, BICRAL, ABL1, COA1, NPAS3, ATRN, SMAD3, LUC7L2, ANKRD36B, FKBP5, KAT6B, CLIC4, LRPPRC, NLRP3, STAT3, EPC1, HERC4, IRF2BP2, ITPRID2, ANKDD1B, BLTP1, TAOK3, RREB1, ZBTB7A, LPP, DELE1, RPS27A, STX6, PSMA1, CCM2, EML1, RPL28, HSPA1L, CASP1, PARN, MAN1C1, RPLP2, MCU, HSPA6, OSTF1, CYTH4, DPYS, RANGAP1, NKTR, SUFU, ITGB3BP, RPS6, VAPA, SETD5, SUSD3, PKNOX1, PLA2G15, RNF130, TUBGCP3, PLTP, CMYA5, SYNDIG1, NEMF, MAFG, HSPA4, TNRC18, MORF4L2, SFPQ, SPNS2, PPP3R1, UBE2H, PDE9A, MSN, MGST2, DTNB, P2RY6, HNRNPA2B1, SPIDR, CCNG2, RPS28, ZNF254, SNCA, NUP42, CRYAB, CHN2, GKAP1, PCBP1, RNF6, BCAS3, EEPD1, AUTS2, SDCBP, C3orf70, AKT3, TFEC, KLHL5, ITGAM, NEK10, SOD1, PIK3R2

Column: pnas.2300052120.sd13.xlsx-MOL-GeneId
Caption: Dataset S13 (XLSX)  Click here for additional data file
Genes (520): AHCTF1, LARGE1, DBI, PHLDB1, KCTD7, SEL1L3, NSD3, TPPP, EVA1C, PCDH7, HIVEP3, SLC24A3, MDGA2, BHLHE41, BAG3, TFEB, ECPAS, DNER, FHIT, AGFG1, NOL4, SLC1A2, GLS, PHACTR3, NPAS3, DNMT3A, DIPK2A, AOPEP, TRAPPC10, CHST11, EPS8, IGSF9B, ARL4A, IRF2BP2, RORA, UBL3, NKX2-2, ARPP21, PMVK, PRKD1, DSCAML1, NUDC, CCDC50, KDM5A, SLC6A1, FKBP5, STMN1, CCT5, SLC5A11, SGCZ, UST, SRP14, TUBA1A, ASPA, CAMK2D, RUNX1T1, LTBP1, SIRT2, CLMN, SETD5, SERF2, TUT4, DNAJB4, TNR, SGK1, OPA1, CLK1, CUEDC1, CNTN1, ATP1A1, APOE, NALF1, MARCKS, DYNLL1, MAML2, GLDN, FXR1, ABI1, SAMD4A, STK32A, USPL1, TTLL11, PPP1R12B, CTNND2, SNX3, RGCC, OLFM2, ATP6V1C1, SORCS2, PRNP, TMEM163, TP53TG5, CTNNA2, SCD, ENOX2, NUCKS1, MICU1, GRID2, MPZL1, GRIN2A, RALGPS1, LDHB, BEX3, RPLP1, PGK1, HSPA8, TLN2, HSPA1A, MTMR7, CHL1, NOP56, CERT1, RPL37A, NCOA7, CADM2, PPP1CB, ITPRID2, CFL1, AFF4, PNLDC1, ZFAND5, INSR, BBS2, MAP2K4, ABHD3, MARCKSL1, CRB1, CAP2, SESN3, SYNJ2, TAF7, HNRNPU, CCT4, ELMO1, SNX29, MVB12B, MTUS1, GATM, SLC5A3, NACA, FAM110B, ZNF804A, P4HA1, CCT6A, RASGRF2, GPI, MAP1B, RPL28, GNAL, VPS35L, HSPA4, ADGRV1, TECPR2, KCNT2, ATP5F1E, LHFPL3, SLC39A11, ADCY8, DCC, FXYD6, RASSF4, CA2, FHOD3, PIK3C2B, DIPK1A, HMGB1, FCHO1, CACYBP, ERMN, CNTNAP2, PLCG2, MOB4, MIF, DYSF, SAT1, PSMA1, TSPYL2, AHNAK, RSRC2, SCN3A, RETREG1, EIF4G2, ZNF516, ATRNL1, CCDC122, ATP2C1, CNP, MAP1A, H3-3A, SOX4, FGF12, VCAN, MORF4L2, NUFIP2, ITGB3BP, FAM124A, GOLGA7, SOX6, LRRTM4, GPBP1, EIF1, HSPB1, DNAJA4, CHST3, H3-3B, YWHAG, JAKMIP3, ROBO2, ELOVL5, WWOX, HSPA1B, SELENOP, PRICKLE1, PALM2AKAP2, ELAPOR2, IL17RB, ZNF24, FMR1, RAC1, TCP1, CORO2B, GPNMB, KANK1, EIF5, MRTFA, PTGES3, MYO1D, KIF19, PLCL1, HSPD1, RPS28, SH3TC2, ARHGAP42, NUCB1, HIP1, ZZZ3, TENT4B, PLAAT3, NAA50, USP31, SLC25A5, SEPTIN4, DNAJB1, TUBB2B, PPID, DBNDD2, ARHGAP5, CWF19L2, RPL41, INVS, L3MBTL4, ZNF708, CHORDC1, PFN2, HERC4, CIT, NOP58, GNAS, HSPH1, YBX1, RUVBL2, HSP90AB1, DLC1, HELZ, ITGAV, PPDPF, SLC38A2, ZNF83, TMEFF1, CHN2, ADAMTS18, NKRF, C1orf21, KAZN, TENT2, PTPRM, ATG2B, UBB, SDK2, OTUD7A, TRAK2, GAS7, PROX1, SUGT1, TMPRSS5, FNIP1, TPT1, CACNA1D, HSPA4L, SAMTOR, SORCS1, FKBP4, STIP1, TCEAL9, TCF7L2, LDB3, ARL17B, SPTAN1, EEF1G, CALM2, ABCG1, LRRC1, TNS3, MCU, EPN2, CTNNB1, PCDH9, TMEM132C, OSBP2, ADIPOR2, SNAP23, ZMYND8, TSHZ1, SOX8, PPP1CC, TUBA1B, S100A1, ZNF365, ANK2, PPP2R2A, RNF220, IER5, PRKN, PTPN13, CYCS, TBL1X, ARHGAP22, ITM2A, TCEAL7, PPP1R15A, TENT5A, EEF2, DPYSL2, BMPER, HIBCH, DOCK5, GIPC2, DNAJC6, ZBTB16, PARD3, BRD2, BRINP3, ASAP2, KCNB2, PTMA, GNAO1, LRP1, HNRNPK, ADGRB3, CD22, RBMS3, AFAP1L2, SEPTIN2, GPC5, MMP16, CALD1, GREB1, HSPA9, NRIP1, YY1, HUNK, DPP10, BCAN, NRXN3, DNAJA1, SEMA3B, ZNF106, ASAP1, KLHL25, LUZP2, SORBS1, UBC, LPP, KANSL1, PIP4K2A, JUND, DNAJB6, ATCAY, CACNB2, PLOD3, HECW2, FOS, RPL32, PRDX1, KNOP1, RANGAP1, COL11A1, ZUP1, C17orf67, ARHGAP24, SEMA5A, HSPA6, GABARAP, SRCIN1, RANBP17, TMPRSS9, BCAS1, CPEB4, GNG12, SYNDIG1, MIB1, DPYD, ST13, TRAPPC9, BICRAL, TM7SF3, NASP, CALM3, SKIC8, SPOCK1, FAM13B, TMEM108, COP1, DSTN, ABCA8, GRID1, ERBIN, HAUS2, MYO1E, XPO1, PDXDC1, GARNL3, SLC39A6, CRYAB, SELENOW, TRA2B, NRG3, PCBP1, PDE1A, ACTB, PAPOLA, CERS6, MRPL18, HSP90AA1, RAP2A, SCRG1, IKZF2, OAZ1, SERPINH1, DAPK2, OSBPL6, SEPTIN7, PLPPR5, PDE4DIP, PCDH10, GREB1L, OXR1, TUBB4A, GREM1, OSBPL3, SLC4A8, B3GLCT, DAZAP2, RELCH, POLR2F, HTRA1, QDPR, GALNT13, PPM1H, ACTG1, EPHA3, NUDT9, EEF1A1, DAAM2, MYO5A, COL9A1, ATXN1, ATP5F1B, CD81, TPCN1, KIAA0930, PMP2, GPR17, HSPE1, PLPP4, CRADD, ZNF652, SQSTM1, RAB14, YTHDC1, DOCK9, MAP2, CALM1, PLCB1, MOB1B, MRPS6, TMEM98, NRXN1, CHLSN, SLC7A5, KCNIP4, YWHAB, ZFAND2A, ARPP19, RO60, SPART, OLIG1, FBXL14, SGCD, CDC14B, PGAP1, SFRP1, AHSA1, GPHRB, SH3RF3, PRH1, SOD1, ST3GAL6, JUN, UBE2B, NTM, TLE4, TMEM165, BNIP3L, SLC2A13, PDGFD, GRAMD2B, SLC13A3, ZNF536, PEBP1

Column: pnas.2300052120.sd13.xlsx-L5_6_I-GeneId; pnas.2300052120.sd01.xlsx-L5_6_I-GeneId; pnas.2300052120.sd07.xlsx-L5_6_I-GeneId
Caption: Dataset S13 (XLSX)  Click here for additional data file
Genes (5): ROBO2, PLEKHH2, JUND, TSPAN7, BEX3

Column: pnas.2300052120.sd13.xlsx-L2_3-4-GeneId; pnas.2300052120.sd01.xlsx-L2_3-4-GeneId; pnas.2300052120.sd07.xlsx-L2_3-4-GeneId
Caption: Dataset S13 (XLSX)  Click here for additional data file
Genes (136): GNAL, DNM3, NUCKS1, CALM2, HMGB1, ENC1, LRRC4C, YWHAG, YWHAB, CDH13, PDGFD, DNAJA4, HSPH1, PTPRK, PDP1, NTNG1, DNAJB6, TBC1D8, GPC5, PTGES3, ARPP19, SOX5, KCNH7, POU6F2, SYNPR, PRNP, MAP1B, ACTB, GABRG3, ADAMTS3, HSPD1, CHN1, CAMK2N1, EGR1, GRID2, MCTP1, JUND, PLCG2, SNAP23, SERINC1, NRGN, PEG3, CDK5R1, CHORDC1, ZNF804B, TRPC6, CALCRL, VAMP2, CDC50A, MIB1, ZNF483, KCNB2, NPTX1, NRG1, DPY19L2, CNTN5, ARL17B, SNTG1, TSPYL1, MGAT4C, HSP90AB1, EIF1AX, TRPM3, TSPAN7, PTPRT, CAP2, MOB4, PPP3CA, COL5A2, LHFPL6, ATP2A2, GAB1, SEPTIN7, KANSL1, GRIK4, DPYD, PSD3, IDS, HSPA4L, FAIM2, HSPB1, ETV5, HNRNPU, SYT11, NDFIP2, SLC44A5, HSPA1B, GRM8, ATP6V0C, ZNF804A, KCNT2, CREG2, PCDH7, ANKRD30BL, ENOX1, OLFM1, FXR1, HSPA1A, VSNL1, CALM1, FMR1, SLIT1, PRR16, ADAMTSL1, RIT2, DYNC1I1, CCBE1, TOMM20, ANO3, GOLGA8B, DOK6, SGCD, PTMA, DNAJB1, YWHAH, NTRK2, SLITRK4, HSP90AA1, GRM3, SEMA3A, CCNG2, QKI, BACE2, CALM3, CPNE4, MTPN, ZFAND5, ARL6IP1, SCN3A, SNAP25, CNTNAP5, GUCY1A2, LAMA2, RTN4, GABRG2, NTM

Column: pnas.2300052120.sd13.xlsx-Inh-VIP-GeneId
Caption: Dataset S13 (XLSX)  Click here for additional data file
Genes (281): ABHD3, YWHAZ, SMAD1, ARMCX5-GPRASP2, SNAP25, HSPA1A, SCN3A, EEF1A2, DOP1A, HSPA6, UBB, ARHGAP28, SNX3, SYN1, HNRNPU, DENND2A, SDK2, DNAJA1, CAP2, ANKRD55, RYBP, LINC02798, NAP1L3, SEPTIN7, CALN1, MOB4, PHF8, RELCH, HSPH1, APPL2, MMP16, C17orf67, OSBPL1A, BMERB1, TSEN15, FAT1, AHSA1, ANKRD36B, LRFN2, ZNF83, CRADD, HSPE1, CERT1, XPO1, MAP4K3, MRTFB, CACYBP, GPR75-ASB3, PALM2AKAP2, TUBA1B, GLRA3, SLC4A5, AHCTF1, ITGB3BP, ARHGAP5, NETO2, ZNF516, ATP6V1C1, EIF1AX, MSH4, SMOC1, GAS7, NDRG4, ZNF536, BACE2, TMC4, OPA1, NKAIN3, FAR2, NEK11, LRRIQ1, DLC1, KIAA1328, DNAJB6, TAFA5, TSPYL4, ELOVL5, RAI1, WWOX, ADGRL3, QKI, AHNAK, FNDC3A, UBC, HSPA4L, SVEP1, FBXL14, PUM3, CCDC171, IGFBP5, SGSM1, TENT4B, HSPA1B, KTN1, OSBPL3, SRP19, DNAJA4, PRLR, IDS, HMGB1, MIF, KIAA0408, TENM4, PACS1, DIPK1A, HSP90AA1, CALM3, MRPS6, DYNLL2, DPYSL2, PHF14, SESN3, APP, DTNA, NUDC, ASIC2, SCMH1, TNRC6A, DNAJB4, DCAF7, OXR1, HUNK, GPBP1, CACNA2D3, NELL1, NCKAP1, DNAJB1, KIF13A, RAB3IP, CCDC81, PNMA2, COPA, PURA, EFEMP1, POU2F2, SLC6A1, STPG4, PARP8, TMEM132B, ME1, SYNPO2, HSPA8, PLPPR5, HSPB1, KHDRBS1, RBFOX1, PGM2L1, MAP2K4, CCNI, JAM3, ANKRD30BL, SNCB, HSPA9, PAPOLA, MAP1B, CHORDC1, TLN2, EEF1A1, SNCA, VGF, ZNF608, YWHAG, GABRB3, ST13, HSPD1, TET3, CERS6, HSP90AB1, ADCY7, PGAP1, SLC7A5, RAP1GDS1, MORC4, EEF2, SORBS1, CSTF3, SEZ6L, NUFIP2, STIP1, GIPC2, GMFG, SHISA9, FOS, MRTFA, TBPL1, DERA, CAMK4, HSPA4, ATP6V0C, RAB6B, NKTR, NPAS3, SAMTOR, FKBP4, CAMK2N1, MARCHF1, BEX3, OAZ1, KCNJ6, HIBCH, HIKESHI, KDM5A, ADARB2, NAA50, KCNAB1, VAPA, USF3, SEPTIN11, TYW3, CAMK2B, MBOAT7, PRNP, VAMP2, GNAL, OIT3, LIMK2, TLE5, CYP39A1, YWHAB, ATXN1, OPCML, FMR1, TAFA2, PDE8B, GCNA, TASOR2, SNAP23, PTGES3, CTBP1, GOLGA8B, TNR, RPL37A, CNTN1, FAIM2, PURB, DYNC2I1, ELAVL3, AGAP3, NOP58, CCDC59, USPL1, ATP5F1B, CDH4, ANK3, PLCG2, ENO2, SLC5A3, TSPYL1, HNRNPA2B1, BID, FXR1, SUGT1, ST3GAL6, MAP1A, BICC1, MCU, CRYAB, OLFM2, ABCB1, MIB1, ATP2C1, ACTB, CAMK2D, EXT1, CPLX2, NUDT3, MAP2, GAPDH, AOPEP, GPHRB, CALM1, PEG3, MGAT3, NUCB1, BAG3, CWF19L2, SNX31, HERC4, SEPTIN3, HPRT1, PDS5B
